Gene lists read by software from the paper's tables and supplementary files (Rummagene). Names were converted to human gene symbols, whatever the organism studied; row order is not kept.

Genes (5): BRCA2, CDK12, PALB2, RAD51C, SETD2
Column: 41591_2023_Article_2399.pdf-21-BRCA1

Paper: PMC10287555
